Paper: PMC11030369
Source: Rummagene, which extracts columns of genes from supplementary tables. Genes are given as human symbols even where the study used another organism, and not in the table's order.

Column: nihpp-2024.04.10.588876v1.nxml-Table_2-Mass_Spectrometry
Genes (41): ADAMTS13 ADIPOQ AFM AGT ALDOA APOL1 BTD C9 CFD CHIT1 CHL1 CNDP1 COL18A1 COL6A3 COMP DAG1 EFEMP1 F10 FETUB FSTL1 IGF2 IGFALS IGFBP2 IGFBP5 ITIH1 ITIH2 ITIH3 KLKB1 KNG1 LDHA LDHB LUM LYZ MMP2 PLG PLXDC2 PTGDS PZP S100A9 SOD3 TNC

Column: nihpp-2024.04.10.588876v1.nxml-Table_3-Mass_Spectrometry
Genes (27): AHSG APOM B2M C7 CD93 CFHR5 CHGA CPN2 CST3 F11 F2 FBLN1 FCN3 GGH HSPA8 IGF1 IGFBP6 MASP1 MINPP1 OAF PCYOX1 ROBO4 SELL SHBG THBS4 VTN YWHAZ

Column: nihpp-2024.04.10.588876v1.nxml-Table_4-Unnamed_1
Genes (16): AOC3 CFHR1 CFHR2 CR2 GC GPLD1 HSPG2 IGFBP3 ISLR LRG1 MCAM PEPD PGLYRP2 PTPRJ SERPINA11 TTR

Column: media-2.xlsx-TableS2-Unnamed_1
Genes (2282): A1BG A1CF AAGAB ABCD2 ABI3BP ABL1 ABL2 ACAA1 ACAD8 ACAP2 ACBD6 ACBD7 ACE ACE2 ACLY ACP7 ACTG1 ACTN1 ACTN2 ACY1 ACYP2 ADA2 ADAM7 ADAM9 ADH1B ADH4 ADH5 ADH7 ADM2 ADPGK ADRM1 AFP AGAP2 AGAP3 AGFG1 AGGF1 AGO1 AGR2 AGR3 AGRP AHSA1 AHSG AHSP AIF1 AIFM1 AIMP1 AIP AKT1 AKT2 AKT3 ALCAM ALDOA ALDOB ALDOC ALK AMBP AMD1 AMH AMY2B ANAPC10 ANK2 ANXA1 ANXA2 ANXA5 ANXA6 ANXA7 ANXA9 AOC1 AOC2 AOC3 AP1G2 AP2A2 AP4M1 APBB1 APBB2 APBB3 APEX1 APLN APLP1 APLP2 APMAP APOA1 APOA2 APOA4 APOA5 APOB APOC1 APOC2 APOC3 APOC4 APOD APOE APOF APOH APOL1 APOM AQP4 ARAF AREG ARF3 ARF6 ARHGAP45 ARL1 ARL11 ARL2 ARL3 ARL6IP5 ARL8B ARMC5 ARPC3 ARRB1 ARSA ARSB ARSK ARTN ASAH1 ASAH2 ASAP2 ASCC1 ASGR1 ASGR2 ASH1L ASH2L ASIC4 ASIP ASPG ASPH ASPN ASTL ATAD1 ATAD2 ATF6 ATF6B ATG4B ATG5 ATG7 ATL1 ATL2 ATP4B ATP5PF ATP5PO ATRN AURKA AURKB AXIN2 AXL AZGP1 B3GALT4 BACH1 BACH2 BAD BAG3 BAG4 BAG5 BAGE3 BAMBI BARD1 BATF3 BCAM BCAP29 BCAR3 BCL10 BCL2 BCL6 BDNF BDP1 BECN1 BET1L BHMT2 BID BIN1 BIRC2 BIRC3 BIRC5 BLK BLMH BLVRB BMP1 BMP10 BMP15 BMP4 BMP6 BMP7 BMPER BMPR2 BMX BNIP3 BOC BOLA2 BOLA3 BPI BPNT2 BPTF BRAT1 BRD1 BRD2 BRD4 BRDT BRPF1 BRSK2 BST1 BST2 BTC BTD BTG2 BTK BTNL3 BTNL8 BTNL9 BUB1 C14orf180 C1D C1QA C1QB C1QBP C1QC C1QL1 C1QL2 C1QL4 C1R C1RL C1S C1orf56 C2 C4BPA C4BPB C6orf58 CABP7 CADM1 CADM3 CALB1 CALN1 CALR CALU CALY CAMP CAND1 CANT1 CAP1 CAPG CAPSL CARD9 CARTPT CASP2 CASP3 CASQ1 CASS4 CAV2 CAV3 CBARP CBL CBLN1 CBLN4 CBR1 CBR3 CBS CBX5 CBX7 CCDC51 CCL1 CCL11 CCL13 CCL14 CCL15 CCL16 CCL17 CCL18 CCL19 CCL2 CCL20 CCL21 CCL22 CCL23 CCL24 CCL25 CCL26 CCL27 CCL28 CCL3 CCL5 CCL7 CCL8 CCM2 CCN1 CCN2 CCN3 CCN4 CCN5 CCN6 CCNB1 CCNH CCPG1 CCS CD109 CD14 CD177 CD1A CD1D CD2 CD209 CD22 CD226 CD244 CD247 CD27 CD300E CD300LB CD300LF CD33 CD34 CD36 CD38 CD3E CD3G CD4 CD40LG CD44 CD46 CD47 CD48 CD5 CD55 CD58 CD59 CD5L CD63 CD7 CD70 CD72 CD79A CD79B CD80 CD83 CD86 CD8A CD8B CD93 CDC37 CDC42 CDC42BPA CDC42BPB CDCP1 CDH11 CDHR1 CDHR3 CDHR5 CDKN3 CDNF CDON CDSN CDY1 CDYL2 CEL CELA1 CELF2 CENPV CENPW CER1 CERS5 CERT1 CETN2 CETP CFB CFC1 CFHR1 CFHR2 CFHR4 CFHR5 CFTR CGB2 CHAD CHD7 CHEK1 CHEK2 CHFR CHGB CHIT1 CHKB CHMP3 CHP1 CHRD CHST1 CHST2 CHST3 CHST5 CHST6 CHST9 CILP CILP2 CIRBP CISD1 CISD2 CKAP2 CKAP4 CKS1B CLCA1 CLCA2 CLCNKB CLGN CLIC1 CLIC4 CLIC5 CLINT1 CLK2 CLMP CLN5 CLSTN3 CMA1 CNDP1 CNDP2 CNGA2 CNMD CNOT1 CNOT9 CNTD1 CNTF CNTFR CNTN1 CNTN2 CNTN3 CNTN4 CNTN5 COA3 COCH COG8 COL4A3 COL4A5 COMP COPS7B COQ8B COTL1 COX5B COX6C COXFA4L3 CPN2 CPNE1 CPT1B CPVL CPXM1 CR2 CREG1 CRHBP CRIM1 CRIP2 CRIPTO CRK CRKL CRLF1 CRLF2 CRP CRTAM CRYAA CSAG1 CSDC2 CSDE1 CSF1 CSF1R CSF2 CSF2RA CSF2RB CSF3 CSF3R CSK CSMD1 CSMD2 CSN2 CSNK2B CSPG4 CSRP1 CSRP2 CSRP3 CST8 CSTL1 CT55 CTBP1 CTCF CTF1 CTLA4 CTRB1 CTRB2 CTRC CTRL CTSA CTSG CTSV CUBN CUL3 CUL4B CUL9 CUZD1 CXCL12 CXCL2 CXCL3 CXCL5 CXCL6 CXCL8 CXCL9 CYB5A CYCS CYGB CYP21A2 CYTIP CYTL1 DAG1 DAPK1 DAPK2 DAPP1 DBNL DCAF5 DCK DCLK3 DCN DCP1A DCP1B DCTN2 DCUN1D3 DCUN1D5 DDC DDR1 DDR2 DDX23 DDX25 DDX46 DDX6 DEAF1 DECR1 DEFA1 DEFA5 DEFB1 DEPP1 DERL1 DGCR6 DGKB DHFR DHH DHX38 DHX58 DHX8 DHX9 DIDO1 DKK1 DKK2 DKK3 DKK4 DKKL1 DLD DLG3 DLG4 DLK1 DLK2 DLL1 DLL3 DLL4 DLX3 DLX4 DMKN DNAI1 DNAJC19 DNER DNM2 DOC2B DOCK9 DOK2 DOT1L DPEP1 DPEP2 DPP10 DPP4 DPP7 DPY30 DRGX DSC1 DSC2 DSC3 DSCAM DSG1 DSG2 DSG3 DTX1 DTX3L DUS2 DUS3L DUS4L DUT DVL2 DYRK3 EBI3 ECE1 ECEL1 ECH1 ECI2 ECM1 ECM2 EDA EDAR EDC4 EDDM3A EDDM3B EDF1 EDIL3 EDN1 EDN2 EDN3 EEA1 EEF1B2 EFEMP1 EFNA2 EFNA3 EFNA4 EFNA5 EFNB1 EFNB2 EFNB3 EFS EGF EGFR EGLN1 EHBP1 EHD4 EHF EHMT2 EID3 EIF1B EIF3G EIF3J ELAVL1 ELF5 ELK1 ELK3 ELL ELL2 ELMO1 EMC1 EMC4 EMID1 ENAH ENDOU ENOX1 ENOX2 ENPP2 ENPP5 ENPP7 EPB41 EPDR1 EPHA1 EPHA2 EPHA3 EPHA4 EPHA5 EPHA7 EPHB2 EPHB3 EPHB6 EPO EPOR EQTN ERAP1 ERAP2 ERBB2 ERBB3 ERBB4 ERCC1 ERCC4 EREG ERH ERMAP ERN1 ERO1A ERO1B ERP27 ERP29 ERP44 ERVMER34-1 ESAM ESM1 ESRP1 ESRRA ESS2 ETHE1 ETNK1 ETS2 ETV5 EVA1B EVA1C EVL EVPL EWSR1 EXTL2 EYS F13B FAAH2 FABP1 FABP4 FABP5 FABP6 FAF2 FAIM FAM3B FAM3D FANCF FANCL FAS FATE1 FBLN1 FBLN5 FBN1 FBXL4 FBXL5 FBXO3 FCAMR FCAR FCER2 FCGBP FCGR1A FCMR FCN1 FCN2 FCN3 FCRL1 FCRL2 FCRL3 FCRL4 FCRL5 FCRL6 FDX2 FEN1 FER FERMT3 FETUB FEV FGF1 FGF10 FGF12 FGF16 FGF17 FGF18 FGF19 FGF2 FGF20 FGF22 FGF23 FGF3 FGF4 FGF5 FGF6 FGF7 FGF8 FGFR1 FGFR2 FGFR3 FGFR4 FGL1 FGR FHIT FIG4 FJX1 FKBP2 FKBP6 FKBP7 FLII FLNA FLRT1 FLRT2 FLRT3 FLT3 FLT3LG FMOD FMR1 FN1 FNDC4 FOLH1 FOLR3 FOXC2 FOXG1 FOXJ2 FOXL2 FOXM1 FOXO3 FREM2 FRS2 FRZB FSHB FST FSTL1 FSTL3 FSTL4 FSTL5 FTCD FTMT FURIN FUT2 FUT3 FUT5 FUT8 FUT9 FXN FXR1 FYN FZD10 G0S2 G3BP2 GAA GALE GALK1 GALP GAN GAS1 GBP6 GCH1 GCKR GCNT1 GCNT4 GCSH GDF10 GDF11 GDF15 GDF2 GDF5 GDF9 GDNF GEM GET3 GFAP GFRA1 GFRA2 GFRA3 GFRAL GGA1 GGA3 GGH GHDC GHR GHRL GIP GKN2 GLCE GLIPR2 GLP1R GLRX2 GLTP GMEB2 GMFG GNAI3 GNB1 GNLY GNMT GNPNAT1 GNPTG GNS GOLM1 GOLM2 GORAB GOSR1 GOSR2 GP1BA GP5 GP6 GPC1 GPC2 GPC3 GPC5 GPC6 GPD1L GPHA2 GPNMB GPR26 GPR68 GPX3 GPX5 GPX7 GRAP GRAP2 GRB10 GRB14 GRB2 GRB7 GREM1 GREM2 GRIA4 GRID1 GRID2 GRN GRP GSK3A GSK3B GSKIP GSTA1 GSTA3 GSTA4 GSTK1 GSTM1 GSTM3 GSTO1 GSTP1 GSTT2 GTF2I H1-10 H2AZ1 HABP2 HABP4 HAMP HAT1 HBB HBD HBE1 HBEGF HBZ HCAR2 HCK HCN1 HDAC8 HDGF HDHD2 HECW1 HEG1 HERC1 HERC4 HERC5 HEXB HEY1 HGD HGF HGFAC HGS HHIP HHLA2 HIBCH HIF1A HINT1 HINT2 HJV HK1 HK2 HLA-DRB3 HMGB1 HMGB2 HMGB3 HMGN1 HMOX2 HNF1A HNF4A HNRNPC HNRNPF HNRNPM HNRNPR HOGA1 HPGDS HPSE HRG HRK HSD17B10 HSF1 HSPA9 HSPB1 HTRA2 HYAL1 HYOU1 ICAM1 ICAM2 ICAM3 ICAM4 ICAM5 ICOSLG ID1 ID2 IDE IDS IDUA IER3 IFIT2 IFIT3 IFNA2 IFNA4 IFNA5 IFNA6 IFNA7 IFNA8 IFNB1 IFNG IFNL1 IFNL2 IFNL3 IFNW1 IGBP1 IGF1 IGF1R IGF2 IGF2R IGFBP2 IGFBP3 IGFBP4 IGFBP5 IGFBP6 IGFL3 IGLL1 IGSF3 IGSF8 IL10 IL11 IL12B IL13 IL16 IL17A IL17B IL17C IL17D IL17F IL18 IL19 IL1A IL1B IL1R1 IL1R2 IL2 IL20 IL21 IL21R IL22 IL23R IL24 IL25 IL2RA IL2RB IL2RG IL3 IL31 IL32 IL34 IL36A IL36B IL36G IL37 IL3RA IL4 IL4R IL5 IL5RA IL6 IL6R IL7 IL7R IL9 ILF2 ILF3 ILK IMPA2 ING1 INHBA INHBB INHBC INS INSL3 INSL4 INSL5 INSL6 INSR INSRR IQCF1 IQCF3 IRAG1 IRAG2 IRF1 IRF2 IRF4 IRF6 IRF9 ISCU ISG15 ISL1 ISLR ISLR2 ISM1 ISOC1 IST1 ITCH ITIH1 ITIH2 ITIH3 ITIH4 ITIH5 ITM2A ITM2B ITM2C ITPKA ITPKC ITSN1 JAG1 JAG2 JAK2 JAM2 JAM3 JAML JCHAIN JPH1 JPH3 JPH4 JTB JUN KAT2B KCNE3 KCNE5 KCNF1 KCNG4 KCNIP3 KCNN1 KCTD5 KEAP1 KERA KIF1C KIF22 KIF23 KIF3A KIFBP KIN KISS1 KIT KITLG KLC1 KLHL7 KLK10 KLK11 KLK12 KLK13 KLK14 KLK15 KLK3 KLK4 KLK5 KLK6 KLK7 KLK8 KLK9 KLKB1 KLRB1 KLRC1 KLRC3 KLRC4 KLRF1 KLRG2 KLRK1 KMT2C KMT2D KMT5C KNG1 KPNB1 KRT7 KYAT3 KYNU L1CAM LACRT LAD1 LAG3 LAIR1 LAIR2 LAMA4 LAMB1 LAMC2 LAMP1 LAMP2 LAT LAT2 LAYN LBP LCAT LCK LCMT1 LCN1 LCN10 LCN2 LCN8 LCORL LCTL LDHA LDHB LDHC LDLR LDOC1 LEAP2 LECT2 LEMD1 LEP LEPR LGI3 LGMN LGR5 LIF LIFR LIMA1 LIN7B LIN7C LIPK LIPN LMAN2 LMNB1 LMOD1 LNX1 LOC102724197 LOXL2 LOXL3 LPA LRCH4 LRFN1 LRFN2 LRFN5 LRIG3 LRIT2 LRIT3 LRP1 LRP11 LRP12 LRP1B LRP2 LRP8 LRRC3 LRRK2 LRRN1 LRTM1 LRTM2 LSAMP LST1 LTA LTBP4 LUM LY86 LY9 LYG1 LYN LYPD1 LYPD3 LYVE1 LYZL2 MAGI2 MANBA MANEA MANF MAP2 MAPK1 MAPK3 MAPT MARCO MARK3 MASP1 MASP2 MATK MATN2 MATN3 MATN4 MAX MAZ MBD1 MBD4 MBL2 MCAM MCCD1 MCEE MCF2L MCL1 MCM6 MCTS1 MDM2 MDM4 MED1 MED31 MED4 MEF2C MEGF8 MEPE MESD MET MFAP1 MFAP2 MFAP4 MFAP5 MFGE8 MFN1 MFNG MFRP MGAT1 MGAT2 MGP MIA MICA MICB MICU2 MICU3 MID2 MIF MILR1 MIOX MLEC MMEL1 MMGT1 MMP1 MMP10 MMP12 MMP13 MMP14 MMP16 MMP17 MMP19 MMP2 MMP20 MMP3 MMP7 MMP8 MMP9 MMRN1 MMRN2 MNX1 MOB1A MOCS3 MPDZ MPL MPP7 MPZL2 MRAP MRAP2 MRC1 MRC2 MRE11 MRPL58 MRS2 MSH2 MSLN MSMB MSMP MSRA MSRB3 MST1R MSTN MTAP MTCP1 MTFR1 MTHFS MTMR1 MTMR6 MTPAP MTX2 MUC1 MUCL1 MUL1 MUSK MUTYH MXI1 MXRA7 MXRA8 MYB MYC MYCT1 MYDGF MYG1 MYL6B MYLK MYNN MYO6 MYOM2 MYOM3 MYORG MYRF MYSM1 MYZAP MZB1 MZF1 NAAA NAB1 NAB2 NACA NADK NAGK NAGPA NAGS NAMPT NANOG NAT14 NBL1 NBR1 NCAM1 NCAM2 NCF2 NCF4 NCK1 NCK2 NCMAP NCOA2 NDC80 NDE1 NDNF NDRG4 NDST1 NEDD9 NEFH NEFL NEGR1 NEK7 NELL1 NELL2 NENF NEO1 NET1 NETO1 NETO2 NEU1 NEURL1 NFASC NFKB1 NFU1 NGF NGRN NHEJ1 NID1 NID2 NIP7 NIPAL4 NISCH NLGN1 NLGN2 NLGN3 NLRP1 NLRP4 NMB NME1 NME2 NMS NMT1 NMU NNAT NOTUM NOVA1 NPDC1 NPFF NPLOC4 NPM1 NPNT NPR2 NPS NPTN NPTX1 NPTX2 NPTXR NPW NQO1 NQO2 NR1D1 NR1D2 NR1H2 NR1H4 NR3C1 NR3C2 NR4A1 NR5A2 NRBP1 NRCAM NRG1 NRG2 NRG3 NRG4 NRP1 NRP2 NRSN1 NSDHL NSF NT5C NTF3 NTF4 NTM NTMT1 NTNG1 NTRK1 NTRK2 NTRK3 NUCB1 NUDC NUDT16L1 NUDT3 NUDT9 NUP98 NXF1 NXPH1 NXPH2 NXPH3 NXT1 OAF OAS1 OAZ1 OBP2A OBP2B OCM OCRL OIT3 OLA1 OLFM1 OLFM2 OLFM3 OLFM4 OLR1 OMD OOSP2 OPCML OPHN1 OPRPN ORC6 OSCAR OSMR OSTN OTUB2 OTUD5 P2RX6 P3H1 P4HA1 P4HA2 P4HB PA2G4 PABPC3 PABPC4 PABPN1 PAEP PAIP1 PAK3 PAK4 PAK5 PAK6 PALS2 PANK3 PARK7 PARP1 PARVA PATE1 PATE4 PAWR PAX4 PBRM1 PCBP1 PCDH8 PCDH9 PCNA PCSK1 PCSK2 PCSK7 PCSK9 PDCD1 PDCD5 PDCL2 PDE1A PDE2A PDE3A PDE4D PDE5A PDE6D PDE7A PDE9A PDGFA PDGFB PDGFC PDGFD PDIA3 PDIA4 PDIA5 PDIA6 PDILT PDK1 PDK2 PDPK1 PDRG1 PDXK PDZD7 PEAR1 PEBP1 PEBP4 PECAM1 PELI2 PELO PENK PEPD PEX14 PEX5 PFDN5 PGAM1 PGF PGK1 PGK2 PGM1 PGS1 PHF3 PHGDH PI15 PI16 PIANP PIAS3 PIAS4 PIGR PILRA PIM1 PIMREG PIN1 PIN4 PIP PIR PKD2 PKDCC PKN1 PKP2 PLA1A PLA2R1 PLAT PLAUR PLCB1 PLCG1 PLCG2 PLD3 PLD5 PLEK PLIN3 PLK1 PLOD2 PLOD3 PLPP4 PLS3 PLTP PLVAP PMEL PMS2 PMVK PNKP POFUT3 POLH POLI POLR1C POLR3F PON1 PON3 POSTN POTEG POTEM PPARA PPBP PPIA PPIB PPID PPIE PPIF PPIH PPIL1 PPIL2 PPM1A PPM1D PPM1L PPT1 PQBP1 PRC1 PRDM1 PRDM4 PRDX1 PRDX2 PRDX3 PRDX4 PRDX5 PRDX6 PRG2 PRG3 PRG4 PRKN PRL PRLH PRLR PROC PROCR PROK1 PROK2 PROS1 PROZ PRPS1 PRR27 PRRG4 PRSS2 PRSS3 PRSS8 PRTN3 PSD PSD2 PSG11 PSG2 PSG3 PSG4 PSG5 PSG6 PSG7 PSG8 PSG9 PSMD4 PSMD5 PSMD7 PSMD9 PSME1 PSME3 PSMG3 PSPN PTEN PTF1A PTGDS PTGFRN PTGR1 PTH1R PTK2 PTK2B PTK6 PTK7 PTN PTPN2 PTPRD PTPRF PTPRG PTPRH PTPRJ PTPRR PTPRS PTPRU PTS PTX3 PUF60 PURA PUS1 PVR PVRIG PXDN PXDNL PYDC1 PYGL PYY PZP QDPR QKI QPCT QPCTL QSOX1 QSOX2 RAB14 RAB17 RAB18 RAB26 RAB31 RAB35 RAB3D RAB3IL1 RAB5C RAB6B RAB7B RAC1 RAD1 RAD51 RAET1L RAF1 RAG1 RALA RAN RAP1GDS1 RAP2A RASA1 RB1 RBBP5 RBBP6 RBBP9 RBL1 RBL2 RBM19 RBM22 RBM23 RBM24 RBM3 RBM39 RBM46 RCAN1 RCN1 RDH16 REG1A REG1B REG3A REG3G REG4 RELB RELL1 RELL2 RET RETN RFESD RFFL RFK RFNG RFXAP RGMA RGMB RGS10 RGS18 RGS19 RGS3 RGS7 RGS8 RHEX RHOA RHOD RHOG RHPN2 RIC3 RIDA RIGI RIPK2 RLBP1 RMDN3 RMI1 RNASE3 RND1 RNF13 RNF24 RNF34 RNF41 RNF43 RNF8 RNH1 RNPC3 ROBO1 ROBO2 ROBO3 ROBO4 ROCK2 ROR1 ROR2 RORB RORC ROS1 RPE RPIA RPN1 RRAGC RRAS2 RRBP1 RRM1 RS1 RSPO1 RSPO2 RSPO3 RSPO4 RSRP1 RTF1 RTN4R RUFY1 RUNX3 RXFP1 RYK S100A6 S100P SAA1 SAA4 SAP18 SAP30 SAT1 SAT2 SATB1 SATB2 SAXO6 SBDS SBSN SCARF1 SCARF2 SCG3 SCGN SCIMP SCIN SCMH1 SCN2A SCN2B SCN4B SCO1 SEC13 SELENOP SELENOS SELL SEMA3A SEMG1 SENP7 SERF1A SERPINA1 SERPINA10 SERPINA3 SERPINE1 SERPINF1 SERPINF2 SET SETD2 SF3B4 SFRP1 SFRP2 SFRP4 SFTA2 SFTPD SFXN5 SGF29 SGK3 SGPL1 SGTA SHBG SHC1 SHC2 SHC4 SHH SIAE SIRPA SIRPG SIT1 SKIL SKP1 SLC14A1 SLC25A6 SLC30A3 SLC30A5 SLMAP SLPI SLTM SMAD1 SMAD2 SMAD3 SMAD4 SMAP1 SMC3 SMCO2 SMIM9 SMOC1 SMPD1 SMPDL3A SMR3A SMS SMTN SMYD2 SNAI2 SNN SNRPA SNTB1 SNX1 SNX17 SNX4 SNX7 SNX8 SOCS3 SOCS7 SOS1 SOST SPACA5 SPAG1 SPART SPAST SPDEF SPEF1 SPG21 SPHK1 SPHK2 SPOCK3 SPON1 SPON2 SPOP SPP2 SPRN SPSB1 SRC SRSF6 SRSF7 SRXN1 SSRP1 SSU72 ST3GAL5 ST6GAL1 ST8SIA6 STAB1 STAB2 STAP1 STAR STAT1 STAT3 STAT6 STAU1 STAU2 STC1 STC2 STIM1 STIP1 STK16 STK24 STMN2 STMN3 STMN4 STMP1 STOM STUB1 STX10 STX12 STX18 STX1A STX1B STX2 STX3 STX4 STX6 STX7 STX8 SUDS3 SULF2 SULT1B1 SULT1E1 SULT2A1 SULT4A1 SUMF1 SUMF2 SUMO3 SUN3 SUN5 SUPT20H SURF1 SUSD1 SUSD3 SV2A SVEP1 SYN3 SYNE2 SYT11 SYT17 SYT2 SYT5 SYT7 SYT8 SYT9 SYTL1 SYTL4 TACO1 TAFA1 TAFA2 TAFA3 TAFA4 TAFA5 TANK TAPBP TARBP2 TBCA TBCE TBK1 TBL2 TBP TBX22 TBX3 TBX5 TBXAS1 TCEA2 TCP11 TCTN2 TEAD3 TEAD4 TEC TEK TENM2 TENM3 TENM4 TERF1 TESC TEX29 TF TFAM TFF1 TFF2 TFF3 TFPI TFPI2 TFR2 TFRC TGFB1 TGFB2 TGFB3 TGIF2 TGM1 TGM3 THBS2 THBS3 THBS4 THOC1 THRB THSD1 THTPA THYN1 TIAM1 TIE1 TIGAR TIGIT TIMM21 TIMM50 TIMP1 TIMP2 TIMP3 TIMP4 TINF2 TIRAP TKT TLL1 TLN1 TLN2 TLR1 TLR2 TLR4 TMCC3 TMED2 TMED4 TMEM9 TMOD1 TMOD2 TMOD3 TMPRSS15 TMUB2 TMX2 TMX3 TNF TNFAIP6 TNKS TNMD TNNI3 TNNT2 TNS2 TNXB TOP1 TOR4A TOX3 TP53 TPK1 TPM1 TPM2 TPM3 TPM4 TPMT TPO TPPP2 TPRKB TPST1 TPST2 TPT1 TRA2B TRABD TRABD2A TRADD TRAF4 TRAPPC14 TRAT1 TREM1 TREM2 TRH TRIB2 TRIL TRIM3 TRIO TSLP TSN TSR3 TSSK1B TSSK2 TTC1 TTC17 TTC9B TTL TUFT1 TWF1 TWSG1 TXLNA TXNIP TXNRD1 TYK2 TYRO3 TYRP1 U2AF2 UAP1 UBB UBC UBE2B UBE2C UBE2I UBE2N UBE2T UBE3A UBL4A UBTD2 UBXN4 UCHL1 UCK2 UCMA UCN3 UFC1 UFM1 ULBP1 ULBP2 ULBP3 ULK3 UNC5A UNC5B UNC5C UNC5D UQCRB USB1 USO1 UST UTS2 UTS2B UXS1 VAMP3 VAMP4 VAMP8 VAPA VAPB VASN VASP VAV1 VAV3 VCAM1 VCAN VCL VDR VEGFA VEGFB VEGFC VEGFD VIP VNN1 VNN2 VOPP1 VPS29 VPS4A VPS4B VRK1 VSIG1 VSIG2 VSIR VSTM4 VTA1 VTI1A VTI1B VWA1 VWA2 VWC2 VWC2L VWF WASF3 WBP1L WDR1 WFDC1 WFDC2 WFDC3 WFDC5 WFDC6 WFDC8 WIF1 WNK3 WNT11 WNT3A WNT5A WNT7A WSCD2 WWP1 XCL1 XDH XG XPNPEP1 XRCC1 XRCC4 XRCC6 YIPF6 ZAP70 ZFP91 ZG16 ZG16B ZHX1 ZHX3 ZNF10 ZNF18 ZNF23 ZNF41 ZNF592 ZNRF3 ZP4 ZPBP ZPBP2 ZPLD1 ZYX

Column: media-2.xlsx-TableS4-Unnamed_2
Genes (72): ADAMTS13 ADIPOQ AFM AGT AHSG ALDOA APOL1 APOM B2M BTD C7 C9 CFD CFHR1 CFHR2 CHGA CHL1 COL18A1 COL6A3 COMP CPN2 CR2 CST3 DAG1 EGFR F10 F11 F2 FBLN1 FCN3 GC GPLD1 HSPA8 HSPG2 IGF1 IGF2 IGFBP2 IGFBP3 IGFBP5 IGFBP6 ISLR ITIH1 ITIH2 ITIH3 KLKB1 KNG1 LDHA LDHB LRG1 LRP1 LUM LYZ MASP1 MMP2 PEPD PGLYRP2 PLG PTGDS RBP4 RNASE1 S100A9 SELL SERPINA4 SERPINA5 SERPIND1 SERPINF2 SHBG SOD3 THBS4 TNC TTR VTN

Column: media-2.xlsx-TableS4-Unnamed_3
Genes (77): ADAMTS13 ADIPOQ AFM AGT AHSG ALDOA AOC3 APOM B2M BTD C7 CD93 CFHR1 CFHR5 CHGA CHIT1 CNDP1 COL18A1 COMP CPN2 CR2 CRTAC1 CST3 DAG1 EFEMP1 EGFR F10 F11 FBLN1 FETUB GC GGH HSPA8 HSPG2 IGF1 IGF2 IGFALS IGFBP2 IGFBP3 IGFBP5 IGFBP6 ITIH1 ITIH2 ITIH3 KLKB1 KNG1 LDHB LRG1 LRP1 LUM LYZ MASP1 MCAM MINPP1 MMP2 PCYOX1 PEPD PGLYRP2 PLG PTGDS PTPRJ PZP RARRES2 RBP4 ROBO4 SELL SERPINA10 SERPINA4 SERPINA5 SERPINA6 SERPIND1 SERPINF2 SHBG THBS4 TTR VTN YWHAZ

Column: media-2.xlsx-TablsS5-Unnamed_2
Genes (32): C7 CHL1 COL18A1 COMP DAG1 EFEMP1 F10 F2 FCN3 IGFALS IGFBP2 IGFBP3 IGFBP5 IGFBP6 ITIH1 ITIH2 ITIH3 KLKB1 KNG1 LDHA LRP1 LUM MMP2 PLG PTPRJ RBP4 SERPINA10 SERPINA5 SERPIND1 SERPINF2 TNC VTN

Column: media-2.xlsx-TablsS5-Unnamed_3
Genes (23): ADAMTS13 C7 C9 COL6A3 EGFR F10 F11 F2 HSPA8 HSPG2 IGF1 IGF2 IGFBP2 IGFBP3 IGFBP5 ITIH2 KLKB1 KNG1 LDHB MASP1 MMP2 PLG TTR

Column: media-2.xlsx-TableS6-Unnamed_1
Genes (114): ABHD14B ACTG1 ALCAM ALDOA APMAP APOL1 B2M BST1 BTD C1RL CALU CAP1 CBR1 CD163 CD93 CFD CFL1 CFP CLIC1 COL18A1 CPQ CSF1R CSRP1 CST3 CTSH DAG1 DPP4 DSC2 F5 FAM20C FCGBP FCGR3A FKBP1A FLNA FLT4 FSTL1 FUCA2 GAPDH GLIPR2 GNB4 GNPTG GP5 GPX3 GSN GSTP1 HSPA8 HSPG2 ICAM1 ICAM2 IGF2 IL1RAP IL6ST ITGA2B ITGB1 LAMB1 LAMP2 LCP1 LDHA LDHB LGALS3BP LGALSL LOXL3 LRP1 LYZ MAN1A1 MASP2 MINPP1 MMP9 MPO NCAM1 NECTIN1 NEO1 OAF PCYOX1 PDGFRB PDLIM7 PEBP1 PEPD PFN1 PGK1 PI16 PKM PLEK PLXDC2 PPIB PRCP PRDX2 PTGDS PTPRJ PVR PZP QSOX1 RNASE2 S100A9 SELL SELP SERPINB1 SERPING1 SH3BGRL3 SOD1 TAGLN2 TGFB1 TGFBI TIMP1 TKT TMOD3 TPI1 TPM3 TPM4 VASP VCL VNN1 WDR1 YWHAZ

Column: media-2.xlsx-TableS6-Unnamed_2
Genes (115): ABHD14B ACTG1 ALCAM ALDOA APMAP APOL1 B2M BST1 BTD C1RL CALU CAP1 CBR1 CD163 CD93 CFD CFL1 CFP CLIC1 COL18A1 CPQ CSF1R CSRP1 CST3 CTSH DAG1 DPP4 DSC2 F5 FAM20C FCGBP FCGR3A FKBP1A FLNA FLT4 FSTL1 FUCA2 GAPDH GLIPR2 GNB4 GNPTG GP5 GPX3 GSN GSTP1 HSPA8 HSPG2 ICAM1 ICAM2 IGF2 IL1RAP IL6ST ITGA2B ITGB1 ITIH2 LAMB1 LAMP2 LCP1 LDHA LDHB LGALS3BP LGALSL LOXL3 LRP1 LYZ MAN1A1 MASP2 MINPP1 MMP9 MPO NCAM1 NECTIN1 NEO1 OAF PCYOX1 PDGFRB PDLIM7 PEBP1 PEPD PFN1 PGK1 PI16 PKM PLEK PLXDC2 PPIB PRCP PRDX2 PTGDS PTPRJ PVR PZP QSOX1 RNASE2 S100A9 SELL SELP SERPINB1 SERPING1 SH3BGRL3 SOD1 TAGLN2 TGFB1 TGFBI TIMP1 TKT TMOD3 TPI1 TPM3 TPM4 VASP VCL VNN1 WDR1 YWHAZ

Column: media-2.xlsx-TableS7-Unnamed_2
Genes (990): AARS1 ABHD12 ABRAXAS1 ABRAXAS2 ACAP2 ACP1 ACP2 ACVR1B ACVR2B ADAM10 ADAM15 ADAM17 ADAM9 ADAMTS1 ADGRE5 ADGRG5 ADH5 ADPGK ADSL AGFG1 AHSA1 AIMP1 AK5 AKR1B1 AKT3 ALCAM ALDH1A1 ALDH3B1 ALDOA AMIGO1 AMIGO2 ANGPT2 ANGPTL1 ANKRD46 ANP32B ANXA1 ANXA2 ANXA5 AP2A2 APAF1 APBB1 APEX1 APLP2 APMAP APOBEC3G APOL1 APRT ARF3 ARF6 ARFIP1 ARHGAP25 ARHGAP30 ARHGAP5 ARHGDIA ARHGDIB ARID3A ARL1 ARL11 ARL8B ARPC1B ARPC3 ARRB1 ARSA ARSB ASAH1 ASGR2 ASH1L ASL ASMTL ATAD1 ATF6 ATG4B ATG7 ATP13A1 ATP1B3 ATP5MF AXIN2 AZU1 B2M B3GALT6 B3GAT3 B4GALT1 B4GALT5 BACH2 BAD BAG3 BAG4 BAG5 BCL2 BCL2L2 BCL6 BDP1 BICDL1 BID BIN1 BIRC3 BLK BLMH BNIP3 BPI BPNT2 BRD1 BST1 BST2 BTD BTK BTN2A1 BTN3A1 BTNL8 C10orf105 C1QBP C1RL C1orf162 CA4 CABLES2 CACNB4 CALCOCO2 CAMK2D CAND1 CAP1 CAPG CAPN2 CAPN3 CAPNS1 CARD19 CARD9 CARS1 CAST CBR1 CBX5 CCDC134 CCL5 CCN3 CCS CCT7 CD163 CD1D CD200 CD200R1 CD22 CD244 CD27 CD274 CD300A CD300C CD300E CD300LF CD33 CD36 CD3E CD3G CD4 CD40LG CD5 CD55 CD58 CD63 CD7 CD72 CD79A CD79B CD86 CD8B CD93 CD96 CDC25B CDC42 CDK5R1 CEACAM4 CELF2 CENPV CES1 CFD CFL1 CFP CHFR CHI3L2 CHP1 CHST11 CHST12 CHST15 CHST2 CIRBP CKAP4 CLEC12A CLEC1B CLEC2B CLEC2D CLEC4D CLEC7A CLIC1 CLIC5 CLTC CMPK1 CNEP1R1 CNP CNTNAP2 COL18A1 COLGALT1 COPS7B COQ8B COTL1 COX5B CPD CPM CPQ CPT1B CPVL CRELD1 CRIP2 CRISPLD2 CRTAM CRYZL1 CSF1 CSF1R CSGALNACT2 CSNK1D CST3 CST7 CTBP1 CTCF CTRL CTSA CTSC CTSD CTSH CTSK CTSS CTSZ CUBN CUL9 CXCL16 CYTH2 DAG1 DAPK1 DAPK2 DAPP1 DARS1 DARS2 DCK DCP1B DCTN2 DCUN1D3 DEAF1 DECR1 DEFA1B DEPP1 DERL1 DHPS DHX9 DIABLO DIDO1 DIMT1 DNAJA4 DNAJB1 DNAJB12 DNAJC11 DNAJC19 DNAJC30 DNM2 DOCK9 DOK2 DPYSL2 DRAXIN DSC2 DTX1 DTX3L DUSP16 DUSP3 DUSP6 DYNLL2 DYNLT1 ECI2 EDAR EEF1B2 EHBP1 EHD4 EHMT2 EIF1AD EIF1AX EIF3G EIF4B EIF4E2 EIF4EBP2 EIF4G3 EIF4H ELANE ELK3 ELL EMC1 ENO2 ENTPD1 EPB41 EPHA1 EPHA4 EPHB6 ERBB2 ERCC1 ERLIN1 ESRRA ETHE1 ETNK1 EVL F5 FAM162A FAM174A FAM177A1 FAM20A FANCF FAS FASLG FASN FBL FBP1 FBXL5 FCAR FCER1A FCER2 FCGR1A FCGR2A FCGR2B FCGR3B FCMR FCN1 FCRL1 FCRL2 FCRL6 FERMT3 FGR FH FIG4 FLNA FLT3LG FLT4 FMR1 FSTL1 FUT8 FXR1 GAA GABARAPL1 GALK1 GALNT10 GALNT11 GALNT2 GALNT3 GAPDH GCA GCH1 GCNT1 GCNT4 GDF11 GET3 GGA1 GHRL GLB1 GLIPR1 GLTP GNLY GNPNAT1 GNPTG GNS GOLM1 GOSR2 GP5 GPCPD1 GPD1L GPR68 GPX7 GRAP GRAP2 GRB2 GRN GSK3B GSN GSTK1 GSTO1 GSTP1 GZMA GZMB GZMH H1-10 H2AZ1 H3C12 H3C2 H3C3 HABP4 HAVCR2 HEMK2 HERPUD2 HEXB HGF HIBCH HINT1 HMG20A HMGB2 HMGN1 HMOX2 HNRNPA1 HNRNPDL HNRNPH1 HNRNPR HS3ST3B1 HS6ST1 HSP90AA1 HSP90AB1 HSPA6 HSPA8 HSPA9 HSPD1 HTATIP2 HTRA2 IARS1 ICAM1 ICAM2 ICOSLG ID2 IDS IDUA IFI16 IFIT3 IFNGR1 IFNGR2 IGF2 IGF2R IGFBP7 IGFLR1 IGSF8 IGSF9B IL10RA IL10RB IL11RA IL12RB1 IL13RA1 IL15RA IL17RA IL18R1 IL18RAP IL1R1 IL1R2 IL1RAP IL1RN IL21R IL27RA IL2RA IL33R IL4R IL6ST IL7R ILF3 ILK IMPDH1 IMPDH2 INPP5E IRAG2 IRF1 IRF2 IRF9 ITGA2B ITGAL ITGB1 ITGB2 ITM2C ITPKC ITPRIPL1 JAK2 JAM3 KCNAB2 KCNE3 KCTD5 KEAP1 KIAA0040 KIAA0319L KIAA2013 KIF16B KIF1C KLRB1 KLRF1 KMT2C KPNA4 KPNB1 KRT1 KYNU LAG3 LANCL1 LAP3 LARGE1 LAT LAT2 LCK LCP1 LDHA LDHB LDLRAD4 LGALS1 LGALS2 LGALS3BP LGALS9 LILRA5 LILRA6 LILRB1 LILRB2 LILRB3 LILRB4 LIN7C LIPN LMAN2 LONP1 LPCAT2 LRP1 LRPAP1 LRRC25 LRRK2 LST1 LTA4H LTB LTB4R LTBP4 LTBR LY9 LYN LYSMD3 LYZ MACO1 MAD1L1 MAN1C1 MAN2B2 MANBA MAP3K3 MAPK1 MAPK14 MAPKAPK2 MAPKAPK3 MATK MCEMP1 MCF2L MCL1 MCM6 MDM2 MED1 MESD METAP2 MFGE8 MFNG MGA MGAT1 MGAT2 MGAT4A MGAT4B MICB MICOS10 MID2 MIF MILR1 MINPP1 MMGT1 MMP9 MOB1A MOCS3 MPG MPO MPST MRC2 MRRF MSH2 MSRA MTAP MTFR1 MTHFD1 MTHFS MTMR1 MTPAP MXRA7 MYC MYG1 MYO6 MYSM1 MZB1 NACA NADK NAGK NAP1L1 NAPB NBR1 NCAM1 NCF2 NCF4 NCOA2 NCR1 NDST1 NECTIN1 NEDD9 NEK7 NELL2 NEO1 NEU1 NFATC1 NFKB1 NOG NOTCH2 NPM1 NPTN NPTXR NR1D1 NR1D2 NR1H2 NR3C1 NR3C2 NRG1 NSFL1C NT5C2 NT5E NUCLEOLIN NUDC NUDCD3 NXF1 OAF OAS1 OLFM2 OSBPL11 OSCAR P4HB PA2G4 PABPC4 PAICS PALS2 PAPLN PARP1 PCDH9 PCNA PCSK1N PCYOX1 PCYOX1L PDE4D PDE7A PDGFB PDGFD PDGFRB PDK1 PDK2 PDPK1 PDXK PEBP1 PELI2 PES1 PEX5 PGAM1 PGD PGK1 PGLYRP1 PGRMC2 PIAS3 PIK3CG PIK3R1 PILRA PKM PLAAT4 PLAUR PLBD1 PLCG1 PLCG2 PLEK PLEKHA1 PLIN3 PLSCR3 PLVAP PLXDC1 PLXDC2 PLXNA1 PLXNB2 PLXNC1 PMS2 POGLUT1 POLR1C POMGNT2 PPA1 PPFIA1 PPIB PPIH PPM1D PPM1L PPP2R5A PPP3CA PRCP PRDM1 PRDX1 PRDX3 PRKAB1 PRKACA PRKAG1 PRKAR1B PRKCA PRKCB PRKCD PRKCQ PRPF6 PRPS1 PRRG4 PSAP PSMA7 PSMB5 PSMB6 PSME1 PTGDS PTK2B PTPN7 PTPN9 PTPRJ PURA PUS1 PVR PVRIG PYGL PZP QKI QPCT QSOX1 QSOX2 RAB27A RAB31 RAB39B RAB3D RAB5C RAC1 RAF1 RALA RAP2A RB1 RBL2 RBM19 RBM23 RCAN1 RELL1 RELT REPIN1 RETREG1 REXO2 RGS19 RGS3 RHOA RHOG RIC3 RIGI RIPK2 RNASE2 RNASE3 RNASE6 RNF114 RNF122 RNF13 RNF146 RNF149 RNF24 RNF41 RNF43 ROBO3 RORC RPL30 RPLP2 RPN1 RPRD1A RPS10 RPS27A RPS3 RPS3A RPS4X RPS6KA1 RRBP1 RRM2B RUNX3 RUVBL1 S100A11 S100A12 S100A4 S100A6 S100A9 SAT1 SATB1 SAYSD1 SBDS SCARF1 SCIMP SCMH1 SDF2L1 SEC61B SECTM1 SELL SELP SELPLG SERPINA1 SERPINB1 SERPING1 SET SETMAR SF1 SFXN5 SGF29 SH2D3C SH3BP2 SHISAL2A SHMT2 SIGLEC5 SIGLEC9 SIRPB2 SIRPG SIRT2 SIT1 SLAMF1 SLAMF7 SLC16A3 SLC26A11 SLMAP SMAD3 SMARCC1 SMC3 SMIM24 SMPD1 SMYD2 SNAP29 SNAPIN SNTB1 SNX1 SNX17 SOD1 SORBS3 SORT1 SOS1 SPAST SPG21 SPINT1 SPOCK2 SPON2 SPTAN1 SPTLC2 SRI SSB SSRP1 ST3GAL1 ST3GAL6 ST6GAL1 ST8SIA4 STAB1 STAT1 STAT3 STIP1 STK16 STMN3 STOM STOML2 STX10 STX12 STX3 STX4 STX6 STX7 SULF2 SUMF1 SUMF2 SUMO3 SUSD1 SUSD3 SWAP70 SYK SYNCRIP SYNE2 SYT11 TAB1 TAFA2 TAGLN2 TANK TAPBP TAPBPL TARDBP TAX1BP3 TBK1 TBXAS1 TDP1 TGFB1 TGFBI TGFBR3 TGIF2 THOC1 THRA THYN1 TIAM1 TIGAR TIGIT TIMP1 TIMP2 TINF2 TIRAP TKT TLR2 TLR4 TMCC3 TMEM106B TMEM132A TMEM154 TMEM234 TMOD2 TMOD3 TMPO TMUB2 TMX2 TNF TNFAIP3 TNFAIP6 TNFAIP8 TNFRSF10A TNFRSF10B TNFRSF10D TNFRSF13C TNFRSF14 TNFRSF1A TNFRSF1B TNFRSF8 TNFSF10 TNFSF12 TNFSF13B TNFSF14 TOR1AIP1 TOR1AIP2 TOR4A TP53 TP53I11 TPI1 TPM3 TPM4 TPST1 TPST2 TPT1 TRA2B TRABD TRABD2A TRADD TRAF4 TRAT1 TREM1 TRIB2 TSNARE1 TYK2 TYMP UBA2 UBB UBC UBE2G2 UBQLN4 UNC93B1 UROS USB1 USP21 USP25 UST UXS1 VAMP3 VAMP8 VAPA VARS1 VASP VAV3 VCAN VCL VDR VEGFA VEGFB VNN2 VOPP1 VPS4A VRK1 VSIG1 VSIR VTI1A WARS1 WBP1L WWP1 XPNPEP1 XRCC6 YTHDC1 YWHAH YWHAQ YWHAZ ZHX3 ZNF134 ZNF174 ZNF175 ZNF23 ZNF275 ZNF329 ZNF382 ZNF41 ZNF526

Column: media-2.xlsx-TableS7-Unnamed_3
Genes (980): AARS1 ABHD12 ABRAXAS1 ABRAXAS2 ACAP2 ACP1 ACP2 ACVR1B ACVR2B ADAM10 ADAM15 ADAM17 ADAM9 ADAMTS1 ADGRE5 ADGRG5 ADH5 ADPGK ADSL AGFG1 AHSA1 AIMP1 AK5 AKR1B1 AKT3 ALCAM ALDH1A1 ALDH3B1 ALDOA AMIGO1 AMIGO2 ANGPT2 ANGPTL1 ANKRD46 ANP32B ANXA1 ANXA2 ANXA5 AP2A2 APAF1 APBB1 APEX1 APLP2 APMAP APOBEC3G APOL1 APRT ARF3 ARF6 ARFIP1 ARHGAP25 ARHGAP30 ARHGAP5 ARHGDIA ARHGDIB ARID3A ARL1 ARL11 ARL8B ARPC1B ARPC3 ARRB1 ARSA ARSB ASAH1 ASGR2 ASH1L ASL ASMTL ATAD1 ATF6 ATG4B ATG7 ATP13A1 ATP1B3 ATP5MF AXIN2 AZU1 B2M B3GALT6 B3GAT3 B4GALT1 B4GALT5 BACH2 BAD BAG3 BAG4 BAG5 BCL2 BCL2L2 BCL6 BDP1 BICDL1 BID BIN1 BIRC3 BLK BLMH BNIP3 BPI BPNT2 BRD1 BST1 BST2 BTD BTK BTN2A1 BTN3A1 BTNL8 C10orf105 C1QBP C1RL C1orf162 CA4 CABLES2 CACNB4 CALCOCO2 CAMK2D CAND1 CAP1 CAPG CAPN2 CAPN3 CARD19 CARD9 CARS1 CAST CBR1 CBX5 CCDC134 CCL5 CCN3 CCS CCT7 CD163 CD1D CD200 CD200R1 CD22 CD244 CD27 CD274 CD300A CD300C CD300E CD300LF CD33 CD36 CD3E CD3G CD4 CD40LG CD5 CD55 CD58 CD63 CD7 CD72 CD79A CD79B CD86 CD8B CD93 CD96 CDC25B CDC42 CEACAM4 CELF2 CENPV CES1 CFD CFL1 CFP CHFR CHI3L2 CHP1 CHST11 CHST12 CHST15 CHST2 CIRBP CKAP4 CLEC12A CLEC1B CLEC2B CLEC2D CLEC4D CLEC7A CLIC1 CLIC5 CLTC CMPK1 CNEP1R1 CNP CNTNAP2 COL18A1 COLGALT1 COPS7B COQ8B COTL1 COX5B CPD CPM CPQ CPT1B CPVL CRELD1 CRIP2 CRISPLD2 CRTAM CRYZL1 CSF1 CSF1R CSGALNACT2 CSNK1D CST3 CST7 CTBP1 CTCF CTRL CTSA CTSC CTSD CTSH CTSK CTSS CTSZ CUBN CUL9 CXCL16 CYTH2 DAG1 DAPK1 DAPK2 DAPP1 DARS1 DARS2 DCK DCP1B DCTN2 DCUN1D3 DEAF1 DECR1 DEFA1 DEPP1 DERL1 DHPS DHX9 DIABLO DIDO1 DIMT1 DNAJA4 DNAJB1 DNAJB12 DNAJC11 DNAJC19 DNAJC30 DNM2 DOCK9 DOK2 DPYSL2 DRAXIN DSC2 DTX1 DTX3L DUSP16 DUSP3 DUSP6 DYNLL2 DYNLT1 ECI2 EDAR EEF1B2 EHBP1 EHD4 EHMT2 EIF1AD EIF1AX EIF3G EIF4B EIF4E2 EIF4EBP2 EIF4G3 EIF4H ELANE ELK3 ELL EMC1 ENO2 ENTPD1 EPB41 EPHA1 EPHA4 EPHB6 ERBB2 ERCC1 ERLIN1 ESRRA ETHE1 ETNK1 EVL F5 FAM162A FAM174A FAM177A1 FAM20A FANCF FAS FASLG FASN FBL FBP1 FBXL5 FCAR FCER1A FCER2 FCGR1A FCGR2A FCGR2B FCGR3B FCMR FCN1 FCRL1 FCRL2 FCRL6 FERMT3 FGR FH FIG4 FLNA FLT3LG FLT4 FMR1 FSTL1 FUT8 FXR1 GAA GABARAPL1 GALK1 GALNT10 GALNT11 GALNT2 GALNT3 GAPDH GCA GCH1 GCNT1 GCNT4 GDF11 GET3 GGA1 GHRL GLB1 GLIPR1 GLTP GNLY GNPNAT1 GNPTG GNS GOLM1 GOSR2 GP5 GPCPD1 GPD1L GPR68 GPX7 GRAP GRAP2 GRB2 GRN GSK3B GSN GSTK1 GSTO1 GSTP1 GZMA GZMB GZMH H1-10 H2AZ1 H3C1 HABP4 HAVCR2 HEMK2 HERPUD2 HEXB HGF HIBCH HINT1 HMG20A HMGB2 HMGN1 HMOX2 HNRNPA1 HNRNPDL HNRNPH1 HNRNPR HS3ST3B1 HS6ST1 HSP90AA1 HSP90AB1 HSPA6 HSPA8 HSPA9 HSPD1 HTATIP2 HTRA2 IARS1 ICAM1 ICAM2 ICOSLG ID2 IDS IDUA IFI16 IFIT3 IFNGR1 IFNGR2 IGF2 IGF2R IGFBP7 IGFLR1 IGSF8 IGSF9B IL10RA IL10RB IL11RA IL12RB1 IL13RA1 IL15RA IL17RA IL18R1 IL18RAP IL1R1 IL1R2 IL1RAP IL1RN IL21R IL27RA IL2RA IL33R IL4R IL6ST IL7R ILF3 ILK IMPDH1 IMPDH2 INPP5E IRAG2 IRF1 IRF2 IRF9 ITGAL ITGB2 ITIH2 ITM2C ITPKC ITPRIPL1 JAK2 JAM3 KCNAB2 KCNE3 KCTD5 KEAP1 KIAA0040 KIAA0319L KIAA2013 KIF16B KIF1C KLRB1 KLRF1 KMT2C KPNA4 KPNB1 KRT1 KYNU LAG3 LANCL1 LAP3 LARGE1 LAT LAT2 LCK LCP1 LDHA LDHB LDLRAD4 LGALS1 LGALS2 LGALS3BP LGALS9 LILRA5 LILRA6 LILRB1 LILRB2 LILRB3 LILRB4 LIN7C LIPN LMAN2 LONP1 LPCAT2 LRP1 LRPAP1 LRRC25 LRRK2 LST1 LTA4H LTB4R LTBP4 LTBR LY9 LYN LYSMD3 LYZ MACO1 MAD1L1 MAN1C1 MAN2B2 MANBA MAP3K3 MAPK1 MAPK14 MAPKAPK2 MAPKAPK3 MATK MCEMP1 MCF2L MCL1 MCM6 MDM2 MED1 MESD METAP2 MFGE8 MFNG MGA MGAT1 MGAT2 MGAT4A MGAT4B MICB MICOS10 MID2 MIF MILR1 MINPP1 MMGT1 MMP9 MOB1A MOCS3 MPG MPO MPST MRC2 MRRF MSH2 MSRA MTAP MTFR1 MTHFD1 MTHFS MTMR1 MTPAP MXRA7 MYC MYG1 MYO6 MYSM1 MZB1 NACA NADK NAGK NAP1L1 NAPB NBR1 NCAM1 NCF2 NCF4 NCOA2 NCR1 NDST1 NECTIN1 NEDD9 NEK7 NELL2 NEO1 NEU1 NFATC1 NFKB1 NOG NOTCH2 NPM1 NPTN NPTXR NR1D1 NR1D2 NR1H2 NR3C1 NR3C2 NRG1 NSFL1C NT5C2 NT5E NUCLEOLIN NUDC NUDCD3 NXF1 OAF OAS1 OLFM2 OSBPL11 OSCAR P4HB PA2G4 PABPC4 PAICS PALS2 PAPLN PARP1 PCDH9 PCNA PCSK1N PCYOX1 PCYOX1L PDE4D PDE7A PDGFB PDGFD PDGFRB PDK1 PDK2 PDPK1 PDXK PEBP1 PELI2 PES1 PEX5 PGAM1 PGD PGK1 PGLYRP1 PGRMC2 PIAS3 PIK3CG PIK3R1 PILRA PKM PLAAT4 PLAUR PLBD1 PLCG1 PLCG2 PLEK PLEKHA1 PLIN3 PLSCR3 PLVAP PLXDC1 PLXDC2 PLXNA1 PLXNB2 PLXNC1 PMS2 POGLUT1 POLR1C POMGNT2 PPA1 PPFIA1 PPIB PPIH PPM1D PPM1L PPP2R5A PRCP PRDM1 PRDX1 PRDX3 PRKACA PRKAR1B PRKCA PRKCB PRKCD PRKCQ PRPF6 PRPS1 PRRG4 PSAP PSMA7 PSMB5 PSMB6 PSME1 PTGDS PTK2B PTPN7 PTPN9 PTPRJ PURA PUS1 PVR PVRIG PYGL PZP QKI QPCT QSOX1 QSOX2 RAB27A RAB31 RAB39B RAB3D RAB5C RAC1 RAF1 RALA RAP2A RB1 RBL2 RBM19 RBM23 RCAN1 RELL1 RELT REPIN1 RETREG1 REXO2 RGS19 RGS3 RHOA RHOG RIC3 RIGI RIPK2 RNASE2 RNASE3 RNASE6 RNF114 RNF122 RNF13 RNF146 RNF149 RNF24 RNF41 RNF43 ROBO3 RORC RPL30 RPLP2 RPN1 RPRD1A RPS10 RPS27A RPS3 RPS3A RPS4X RPS6KA1 RRBP1 RRM2B RUNX3 RUVBL1 S100A11 S100A12 S100A4 S100A6 S100A9 SAT1 SATB1 SAYSD1 SBDS SCARF1 SCIMP SCMH1 SDF2L1 SEC61B SECTM1 SELL SELP SELPLG SERPINA1 SERPINB1 SERPING1 SET SETMAR SF1 SFXN5 SGF29 SH2D3C SH3BP2 SHISAL2A SHMT2 SIGLEC5 SIGLEC9 SIRPB2 SIRPG SIRT2 SIT1 SLAMF1 SLAMF7 SLC16A3 SLC26A11 SLMAP SMAD3 SMARCC1 SMC3 SMIM24 SMPD1 SMYD2 SNAP29 SNAPIN SNTB1 SNX1 SNX17 SOD1 SORBS3 SORT1 SOS1 SPAST SPG21 SPINT1 SPOCK2 SPON2 SPTAN1 SPTLC2 SRI SSB SSRP1 ST3GAL1 ST3GAL6 ST6GAL1 ST8SIA4 STAB1 STAT1 STAT3 STIP1 STK16 STMN3 STOM STOML2 STX10 STX12 STX3 STX4 STX6 STX7 SULF2 SUMF1 SUMF2 SUMO3 SUSD1 SUSD3 SWAP70 SYK SYNCRIP SYNE2 SYT11 TAFA2 TAGLN2 TANK TAPBP TAPBPL TARDBP TAX1BP3 TBK1 TBXAS1 TDP1 TGFB1 TGFBI TGFBR3 TGIF2 THOC1 THRA THYN1 TIAM1 TIGAR TIGIT TIMP1 TIMP2 TINF2 TIRAP TKT TLR2 TLR4 TMCC3 TMEM106B TMEM132A TMEM154 TMEM234 TMOD2 TMOD3 TMPO TMUB2 TMX2 TNF TNFAIP3 TNFAIP6 TNFAIP8 TNFRSF10A TNFRSF10B TNFRSF10D TNFRSF13C TNFRSF14 TNFRSF1A TNFRSF1B TNFRSF8 TNFSF10 TNFSF12 TNFSF13B TNFSF14 TOR1AIP1 TOR1AIP2 TOR4A TP53 TP53I11 TPI1 TPM3 TPM4 TPST1 TPST2 TPT1 TRA2B TRABD TRABD2A TRADD TRAF4 TRAT1 TREM1 TRIB2 TSNARE1 TYK2 TYMP UBA2 UBB UBC UBE2G2 UBQLN4 UNC93B1 UROS USB1 USP21 USP25 UST UXS1 VAMP3 VAMP8 VAPA VARS1 VASP VAV3 VCAN VCL VDR VEGFA VEGFB VNN2 VOPP1 VPS4A VRK1 VSIG1 VSIR VTI1A WARS1 WBP1L WWP1 XPNPEP1 XRCC6 YTHDC1 YWHAH YWHAQ YWHAZ ZHX3 ZNF134 ZNF174 ZNF175 ZNF23 ZNF275 ZNF329 ZNF382 ZNF41 ZNF526
